Source: Rummagene, which extracts columns of genes from supplementary tables. Genes are given as human symbols even where the study used another organism, and not in the table's order.

Genes (5): EPO SERPINE1 BNIP3 LDHA RPL13A
Column: 18_2024_Article_5361.nxml-Table_1-Name

Genes (9): NDUFV1 NDUFB6 NDUFS1 NDUFS2 NDUFS7 NDUFV2 NDUFS6 NDUFS8 NDUFS4
Column: 18_2024_5361_MOESM1_ESM.pdf-1-NDUFAF3

Genes (11): NDUFA8 NDUFB5 NDUFB7 NDUFB10 NDUFB3 NDUFAF2 NDUFB11 NDUFB9 NDUFAF4 NDUFA6 NDUFB4
Column: 18_2024_5361_MOESM1_ESM.pdf-1-NDUFA4

Genes (8): ATP5F1B COX6C ATP5F1A COX6B1 ATP5MK ATP5PB ATP5F1D ATP5F1C
Column: 18_2024_5361_MOESM1_ESM.pdf-1-Unnamed_2

Genes (257): EDARADD GCHFR BTG1 KLF10 APOC1 LGSN ENO1 ATG9A WDR54 TLCD3A FAM47E-STBD1 MLLT11 BAD EFNA1 SLC6A8 MAP1LC3B ERBB2 CD24 HPN PDLIM2 TF SLC46A1 ARG1 ALDOA EGLN1 TAPBP SERPIND1 VEGFA IGFBP2 GTSF1 TMEM45B CCL20 ESPN HPGD SEC24A TGFBI MIF INHBE ZBTB38 LOXL4 SERPINA5 CXCL8 MPP2 TNFRSF12A CCDC183 CSRP2 DDT MPZL2 ORM1 RTL8C ING4 PCSK6 UGT2B7 TMEM37 CRELD1 RASD1 ASGR1 CAVIN2 KRT19 CCNG2 RIMKLA CXCL6 CITED2 ABCC6 AKR1D1 TCAIM APOC3 LOC112694756 TMEM14C CFAP36 NPW GADD45B ZHX2 PGM1 FGB TNFSF10 APOA1 PRDX2 HILPDA SEC61G LGALS14 HSD11B1L RAB42 NDRG1 TMEM107 EPHA1 MASP1 MMP24OS ONECUT1 RASSF4 SLC39A13 REM2 TMEM191C DDIT3 ENOSF1 ALKBH5 CLDN1 PLIN2 AQP3 FBXO16 SLC16A3 SYDE1 SERPINA1 SERPINE1 FBXL15 VTN ID2 BLVRB PRDX5 EMP3 TNFRSF10D YPEL5 CKB AGTR1 C3 MTFP1 FUNDC2 PGAM1 AQP10 DDIT4 CXCL10 POLR2H ENO2 EFNA3 IGFLR1 BHLHE40 TBC1D9B ZNF395 GPI ERRFI1 NPPB C5 INHA ARLN AK2 GPX4 LSR SPTSSB ATP6V1H ERO1A IGFBP3 HCAR3 NEDD8-MDP1 AHSG TMEM141 LOX S100A10 JUNB CGRRF1 PKM LMCD1 LDHA MAN1B1 IER5L POLD4 FN1 SERPINB1 VKORC1 NR0B2 CYP27A1 DUSP1 KDM3A BNIP3L TUBA1A AGPAT2 SLC2A1 PLOD2 OCEL1 P4HA1 CXCL5 WDR5B PHKA2 PARD6A TFF3 CHKB PFKFB3 ANGPTL3 TXNIP PDK1 STBD1 TMEM45A HCAR2 PDGFRL GYS1 RASEF MXI1 NTS AK4 HES4 TRNP1 INSIG2 PFKL ADPRS APOC2 VIM PGK1 GSTM3 CXCL1 GAPDH P4HA2 ACP2 SERPINA7 BNIP3 TPI1 SLC38A3 KYAT1 RTL8A SELENOM TNFRSF19 HDHD5 PDK3 ZNF432 STC2 MDP1 FAM162A OBSL1 PFKFB4 TCIM HLA-A SERPINF2 AIFM2 GABBR1 RPAIN MGMT ORAI3 TBC1D9 IKBIP FAM13A YPEL2 GDF15 ARID5A TMCC1 TMEM54 SCAND1 ALDOC IGFBP1 LBHD2 EPO WSB1 DPCD AGBL5 ADM CAV1 RIOK3 TM4SF1 DMTN APP TNS1 IL32 PRSS23 RABAC1 COMT SPAG4 UBD JUN GPR146 ARHGEF18
Column: 18_2024_5361_MOESM2_ESM.xlsx-Table_S2-Table_S2_Upregulated_genes_in_transcriptome_after_24h_or_48h_of_stimulation_log2_FC_1_padj_0_05

Genes (256): ADPRS ESPN C5 PRDX5 INHBE IL32 SLC6A8 KDM3A CSRP2 P4HA2 SCAND1 MXI1 BNIP3L CYP27A1 APOC1 CFAP36 HSD11B1L SERPIND1 FBXO16 SLC46A1 PRDX2 TMEM191C TMEM141 ENO2 ARLN CHKB LGSN CAV1 ORAI3 SLC38A3 BNIP3 PGK1 ZNF395 CXCL5 INSIG2 PARD6A GADD45B PFKL NEDD8-MDP1 S100A10 APOA1 MDP1 CITED2 CXCL6 PDK3 PRSS23 NPPB AKR1D1 AK4 HPN MTFP1 SEC24A SERPINA1 FUNDC2 KRT19 TMEM14C ALDOC GDF15 FBXL15 TCAIM GSTM3 VTN SYDE1 TMEM45A ZNF432 TAPBP GPI RPAIN ENOSF1 ORM1 POLR2H RAB42 APP BHLHE40 IGFBP1 EFNA1 ARHGEF18 SLC16A3 DDIT4 HILPDA MLLT11 TM4SF1 SERPINE1 HCAR3 TMEM37 TBC1D9 HDHD5 AK2 KLF10 CKB AIFM2 INHA CCDC183 TBC1D9B CAVIN2 KYAT1 ATG9A PFKFB3 AGPAT2 DMTN TNFRSF19 LSR ATP6V1H FAM47E-STBD1 DPCD OBSL1 PDK1 FGB TMCC1 CGRRF1 ONECUT1 RIOK3 DDIT3 GYS1 BTG1 SPAG4 ERBB2 SERPINA5 JUN CXCL10 SLC2A1 ING4 MAP1LC3B AHSG TFF3 CD24 RTL8A CLDN1 EFNA3 PDLIM2 AGTR1 BLVRB STC2 MPP2 TNFSF10 GAPDH NTS TMEM107 PFKFB4 SLC39A13 SELENOM TMEM54 TNFRSF10D HPGD MMP24OS GCHFR GTSF1 ARG1 EPHA1 JUNB BAD TLCD3A ASGR1 TPI1 ENO1 HLA-A RIMKLA NDRG1 WSB1 VEGFA NR0B2 CXCL1 NPW PHKA2 TGFBI EPO FN1 GABBR1 CXCL8 RASSF4 RASD1 ID2 RTL8C LOX C3 IGFLR1 YPEL5 ARID5A DDT SERPINF2 AGBL5 AQP3 UGT2B7 RASEF LBHD2 ZHX2 APOC3 IGFBP3 ALKBH5 IER5L COMT P4HA1 TXNIP MIF MGMT ACP2 WDR54 HES4 YPEL2 POLD4 TUBA1A MPZL2 HCAR2 CRELD1 DUSP1 ERO1A PLOD2 CCNG2 ERRFI1 FAM162A SERPINB1 WDR5B PGAM1 TCIM ZBTB38 SEC61G ABCC6 ADM IKBIP FAM13A GPX4 LOXL4 AQP10 SPTSSB LDHA VIM MAN1B1 SERPINA7 CCL20 MASP1 APOC2 LGALS14 VKORC1 IGFBP2 TF STBD1 TMEM45B EDARADD PKM TRNP1 ALDOA PLIN2 UBD OCEL1 PGM1 GPR146 LMCD1 EMP3 TNS1 RABAC1 PCSK6 REM2 PDGFRL TNFRSF12A ANGPTL3 EGLN1
Column: 18_2024_5361_MOESM2_ESM.xlsx-Table_S2-Unnamed_1

Genes (789): MMACHC SFT2D2 SRGAP1 ARID3A SLC16A1 VHL SLC38A1 ELAC2 PLGRKT UGGT1 SDC4 CCDC85C C2orf69 MAP3K1 TIPE1 TMTC3 IL15 SLC23A2 PLEKHA3 F3 MAP3K12 CWF19L1 PALS2 PDS5B EIF1AD ENAH ZNF791 RASSF3 FRRS1 KANSL1 TJP2 ATXN1 ZNF141 EDEM3 TRIM26 DAAM1 STAT2 AP1G1 RAB21 ATG12 SULT2A1 ZNF2 KRR1 TRIM59 TLE3 ELK4 RO60 ACTN4 SLC30A7 INO80D NECAB1 RUFY3 SF3B3 DFFA ARSB NUP155 PCMTD2 TET3 HYPK HIPK1 C18orf54 NEIL2 MARCKS ZNF562 SKIDA1 CCDC163 LCLAT1 PWWP3A TMEM170A STOM EME2 FEM1A ZNF625 LBR ZNF765 SKP2 RAPH1 ZNF362 BAG4 PDCL3 CAMK2D NOL9 ZNF429 PPP1CB RNF2 PLK4 MAP3K2 SUSD6 PRELID3B ATMIN GRB2 RPS15A PPM1K MORC2 PPP2R2A SMU1 CBX5 KIF1C NHEJ1 FAM117B BMP8A EIF2S3 MTHFD1 SNN RBBP5 EIF4E STK4 RBM47 NUDT19 CDC42 AASS PAFAH1B2 LOC122455342 TMEM150C SEL1L PAN3 RAP1GDS1 SLC25A37 USP2 TMEM248 ARPC4 OGFOD1 DPYSL2 RELL1 SMAD2 WBP1L S1PR2 C3orf70 SDC1 MIDEAS MSI2 DOLPP1 IAH1 HIPK3 SAR1A ZFP36L2 PTBP2 SLC35D1 DCUN1D1 RAP2C NFIA CDV3 UGCG CYP51A1 CHTOP TCF7L2 ORC2 LYN GTF2E1 PPP4R3A DHDDS PROSER3 MFN1 SLC35F5 GOLIM4 UBE2D4 NFATC2IP PPP3CA HAUS5 PDGFC C1orf56 FAM111A MYH4 ZC3HAV1 TNPO2 CHORDC1 PRR11 ZNF587B TBC1D24 WDR77 DDX21 ZBTB7A TASOR TJP1 THAP5 FZD5 MTRR SH3BGRL2 SLC39A9 CPSF2 TIMP3 TNRC6B MRI1 CDC42EP4 VPS13A ROBO1 CDC42BPA COCH STT3A SEH1L FGF12 THRAP3 ZBTB25 YIPF4 DCLRE1C RPL9 MTFMT NONO RAD54L2 PPM1H COQ10B HIF1A STX2 PAK1IP1 ZBTB14 ESCO1 CPNE8 CARMIL1 PPM1A RIOX2 MOB1B POLR1B GPATCH4 RRP15 NEK4 TSC22D2 NR6A1 DDI2 BRAF EBNA1BP2 NAP1L1 GCNT4 FANCD2 FOXK2 KPNA4 UBE2G1 TENT5C LOC128125822 EPB41L5 RAP2B PFAS KHSRP RSKR MRE11 BCAT1 BLOC1S3 ZBTB33 PTP4A2 NABP1 DCBLD2 YTHDF1 TIAL1 ZFX CNOT9 WDR73 PPP1R15B FMR1 DDX6 EYA3 GLIPR1 EAF1 SOCS1 MBNL1 HS3ST3B1 WTAP VARS1 DCTN1 LYZ NF2 RMND5A TOB1 ADAM10 ETV3 DNMT3A LIG3 B3GALT1 SPC24 BRD3 SPTBN1 FOXN2 GAS2 CACUL1 SLX4IP SBNO1 KICS2 MYC EDEM1 ZNF264 CARD8 KPNA6 FOXM1 CCDC34 ERBIN AP1S2 YWHAE UBE2W FEM1B TXLNA UBE4A PRKD3 LYG2 ZNF207 PDCD4 INTU TRA2A NDOR1 ZYG11B FKBP9 COLGALT1 ZNF516 RRM2 MEP1A KPNB1 RFFL REST RAB11FIP2 LRIG1 CASP2 MYBBP1A MID1IP1 C5orf22 TMEM209 AGFG1 ARID5B RBM26 DUSP10 CYP20A1 TNFAIP2 ATP1B1 MIER1 PKP4 FOXRED2 C1orf198 FBXW7 FOXN3 CNP CLDN11 BRD8 NOTUM RAD52 ANKRD10 HYOU1 MCC GPSM2 CXADR SOX9 MAT2B CSE1L PCNX4 RFWD3 MAVS PRXL2C ZNF101 TSPAN12 PPIA NADK2 GDPGP1 ADNP AGO3 RAB3B GATAD2A PNPO LCTL NUP43 R3HDM2 ZNF286A DIS3L EIF5A2 CRIM1 SLC12A2 TDP1 ELL2 ZNRF3 HSPA4 TSPAN14 TMEM263 NOLC1 ABCA1 NOL4L CBX6 SCLY TOR1AIP2 DCP2 TENT5A XRRA1 SYNC SRGAP2C CSNK1A1 PPP2R5E MARVELD2 TNRC6C LARP1 ETNK1 CRYBG3 DDAH1 PPP6R3 BRWD1 ZNF714 PSMD11 QKI AUNIP POU3F2 CCDC43 HNRNPA0 IRF2BP2 EIF2S1 AHCTF1 FOXP1 ETV4 NKX3-1 NR2F2 CCNI NHSL1 CRYGS PLK1 BRD4 STXBP4 URB2 WWC3 CYB5R5 PRDM1 SETD2 ST3GAL2 CD47 VCPIP1 SESN3 MSL1 EFNA2 PRKCA WSB2 TRIM35 STRIP2 BARD1 MAK16 PHACTR4 SCD HMGCS1 ACTN1 BTF3L4 FAM171B ERO1A IGF2BP1 PANK2 WDR36 SLC13A5 BRD1 PIAS1 SH3KBP1 TOMM22 TRIM5 TARDBP CBR4 EGR1 MARCHF6 GLIPR2 MMD MDM4 NOSTRIN HERPUD2 SRPRB ING1 CENPA TMEM144 CCNF MEIOC ATL3 SEC22B TMEM192 RIN2 PSEN2 EBP PTPN14 KCNJ16 TBCCD1 CEP104 RND3 ABI2 CCDC86 C6orf62 MLXIP FNIP1 SKIL KCTD9 HELLS TULP4 C1orf174 ADAM9 EIF5B CBFB EPAS1 EIF4EBP2 ASAP2 H2AC6 MBOAT1 ZNF678 GATAD2B BTBD9 DOCK5 PAQR7 IPO11 SLC22A5 SET ZC3H13 NCBP1 GNL3L AKIRIN1 DDX52 WDR62 POLR2D TMEM120B EXOSC6 AEN CDS2 CASTOR2 COQ3 HMGA2 SLK DCUN1D4 IGSF10 RBBP4 AGO1 PSMD5 RNF169 ZNF280B LYRM4 DTX3L ZNF557 VPS33A NUP35 SENP5 ANP32E MAN1A2 PARP14 SNAP23 GFM1 EIF4G3 HEATR3 COIL LRPPRC RFLNB CTNNB1 SGPL1 NT5DC3 ARHGAP1 SLC35F6 ZDHHC2 HSPBAP1 SLC60A2 LRRC75A TRAPPC2 PSMB4 ANKRD28 TPP2 NFKBIZ GMEB1 ATF5 CARNMT1 DIAPH3 NUBPL SVIL RCC2 KMT5A MDM2 TMX1 NCOA3 ZCCHC2 SLC39A11 CDC20 TLK1 ALDH6A1 ITCH HMX3 INTS2 LONP2 SLC39A10 CSTF1 PTP4A1 OTUD7B DIAPH1 PRRC2C MGA DHX8 ARF6 GIGYF1 UTP20 RFC5 GNAI3 ENPP1 SENP2 GXYLT2 SLC20A2 GNG4 WDR55 THUMPD1 ERCC8 SSTR2 CFAP251 STX17 PER2 SH3D19 CHP1 UBXN6 NUDT3 ZNF426 QRICH1 TENM1 GTF2A1 ULBP3 ZNF451 MARS1 PLCE1 DNAJA2 VPS41 ARID2 INPP5B ZNF44 LETM1 UGDH E2F7 FOXP2 G3BP1 BRMS1 HYCC2 EIF4B TTLL5 B3GALNT2 EEA1 CAPN12 MYO5C TRIM13 NAA30 PSMG3 G6PD SP4 ACVR2A ZNF587 SNX27 ELOVL6 SKA2 OXER1 ABCB7 PHACTR2 UBQLN1 HOXA3 GAL MSMO1 TTI2 HNRNPU INSR GTF2H1 NUCKS1 CLSPN VPS53 ING3 MAP1B DNAJC3 LYRM7 PRRG4 ZC3H4 BOP1 HSH2D CCR6 HP STARD7 ARID1B SKA1 PTCD3 CRK CSNK2A2 LTV1 PAICS LAMP2 RASAL2 SLC41A2 DDC SPRING1 PGGT1B LGI2 ZIK1 INO80C FARP2 ANKRD40 PRKD1 PDGFA EIF5A MSI1 DEDD GSTA2 PCBP2 TSPYL1 PAQR9 EIF5AL1 SMURF2 PRPF38B DLG5 POGLUT1 ATPAF2 PTEN AEBP2 STK17B ZNF805 DLX6 DNAJC16 LUC7L C2orf68 SATB2 REEP3 YARS1 GLG1 OSBPL11 TNPO1 RRP12 PPP4R2 BIRC5 ZNF121 DCAF16 CTTN CNOT7 TBL1XR1 SETD1B CCDC66 FANCF TSC1 UBA6 UBR2 CAPZA1 DR1 KLHL12 TSPAN7 PIP4K2A SFXN1 ZNF703 MOB1A DMWD LARP4B TCF4 BEND3 ZNF341 ME2 CLPB POLR3A TMEM33 MTPAP RDH10 ARL15 PGAM5 SYNJ2BP KNSTRN NUDT4 FAM76A MAPK1IP1L CDC42SE1 ITGB1BP1 USP22 RNF168 MEIS1 EPS15 PFKFB2 ADAT1 SRSF6 AGO2 GBA2 GJA1 RFX2 TERF2 TMED7 CDC42SE2 RBM28 NUP50 GUCD1 PSMD12 PPP2R5C MEX3A AGMAT SPAST ADAM17 TACC1 CYRIA GAN ZNF652 SLC38A2 SPRY2 SSR1 NAA15 BROX OGT HNRNPH1 INPP5A PARD6B NECTIN1 STRN3 LIN7C IGFBPL1 ZFHX3 EML4 WIPF3 MRFAP1 ROGDI USP36
Column: 18_2024_5361_MOESM2_ESM.xlsx-Table_S3-Table_S3_Downregulated_genes_in_transcriptome_after_24h_or_48h_of_stimulation_log2_FC_-1_padj_0_05

Genes (787): FARP2 CARMIL1 RBBP4 PPP1CB ZFP36L2 TET3 MOB1A MSL1 DTX3L SNX27 CSNK1A1 TSPYL1 KNSTRN ROBO1 GMEB1 CRYGS ZNF207 THUMPD1 KIF1C MTFMT USP36 PTEN SLC35D1 DDX6 PAICS COLGALT1 MAP3K2 FAM111A INO80D BRAF VPS41 OSBPL11 PDS5B SVIL DFFA CCDC34 UBQLN1 INPP5A MTHFD1 OTUD7B SYNJ2BP ACVR2A NUP50 PAN3 CENPA ARID2 VPS33A SKA2 AGO3 ZNF2 HSH2D FRRS1 SESN3 F3 DHDDS ACTN1 ZNF44 RNF168 PRKCA ZNF451 INSR VPS53 TMEM150C CDC42SE2 DOLPP1 CHP1 TRIM26 HYPK CLPB ITGB1BP1 HMGA2 IPO11 STX17 USP22 MAP3K1 PPP2R2A MDM4 NOL9 MAVS EIF4G3 FZD5 KMT5A FAM117B RFC5 GOLIM4 TRIM5 MCC ATPAF2 WSB2 XRRA1 CBR4 SUSD6 BROX CSE1L PSMB4 DUSP10 ZNF516 AHCTF1 ARID3A MSI1 WTAP RUFY3 FOXN2 ZNF805 ADNP GSTA2 FGF12 SLC39A9 DPYSL2 REST BLOC1S3 PTP4A2 BCAT1 MEP1A RSKR MARCHF6 INPP5B HEATR3 TSPAN7 MARVELD2 RRM2 PPP4R3A ORC2 TARDBP ERCC8 SP4 EBNA1BP2 ADAT1 HYCC2 TNFAIP2 BRD4 PCNX4 NABP1 C2orf69 MMACHC TULP4 GLIPR1 SCD BRD3 AEBP2 SH3D19 ATXN1 CHTOP CD47 QKI KCTD9 GTF2H1 RIN2 EDEM1 LRRC75A KRR1 C5orf22 NF2 SLC23A2 CASP2 HSPBAP1 LTV1 CRK NR6A1 AUNIP TSPAN14 LCLAT1 DCTN1 LIN7C MT-ATP8 ERBIN ANKRD28 GATAD2B NR2F2 ZNF587 SLC30A7 RFFL EIF1AD PPP4R2 GUCD1 SPRY2 TRAPPC2 KHSRP SLC41A2 CXADR TOMM22 G3BP1 SDC1 RNF169 SPAST PLGRKT CYP51A1 C3orf70 SLC22A5 BTF3L4 SCLY NFIA EIF5AL1 ZIK1 ZNF625 STAT2 ZNF286A CPNE8 TTI2 CTNNB1 ATP1B1 UBR2 TSPAN12 MFN1 ING1 ZC3H13 LCTL PSEN2 H2AC6 PAQR7 DR1 TJP2 HMGCS1 CCNI RNF2 SFXN1 SSR1 PLEKHA3 EPS15 CCR6 TACC1 HYOU1 WDR36 MRE11 CDC20 TERF2 NOTUM C6orf62 NECTIN1 UBE2G1 ZNF341 ZCCHC2 LYRM4 CBX5 GFM1 EPAS1 TNRC6B UBE2D4 DCUN1D4 MAN1A2 NUP35 TNPO2 TJP1 GCNT4 EEA1 NADK2 ARPC4 ZNF587B SH3KBP1 PARD6B ST3GAL2 NEIL2 DLG5 NUDT19 POLR2D EIF5A2 RO60 CCDC163 RDH10 FMR1 DCP2 SATB2 ENPP1 ARL15 RELL1 RASSF3 CDC42SE1 NUBPL HMX3 DNAJC16 NAP1L1 WWC3 DDI2 DDC C1orf198 IGSF10 KCNJ16 ZNF264 ZNF557 PRDM1 G6PD CCDC86 SDC4 SRGAP1 MAK16 RASAL2 RRP15 SBNO1 FBXW7 DAAM1 STK17B RAP2B CARD8 SLC38A1 DOCK5 ALDH6A1 UBE4A EIF5A ELAC2 KANSL1 RAB11FIP2 TMED7 RND3 MEX3A CDC42BPA CSTF1 WDR62 LAMP2 UTP20 KPNB1 PLK4 ZFHX3 SFT2D2 PPP2R5E ZNF280B E2F7 TMTC3 TRA2A STXBP4 FANCF KLHL12 RFX2 YARS1 RPS15A ACTN4 TMX1 MORC2 MAP1B NEK4 SLC20A2 C1orf56 B3GALNT2 ADAM10 SRSF6 RAB21 NCBP1 TXLNA PHACTR2 RAP2C CNOT9 SH3BGRL2 RAPH1 ENAH SMU1 QRICH1 BARD1 PCBP2 LBR PDGFC ELOVL6 MAP3K12 MSMO1 PRPF38B MIER1 PPM1K MTRR WBP1L STOM MARS1 CNP ANKRD40 USP2 CCNF ARHGAP1 ZBTB25 ULBP3 WIPF3 LYN TBCCD1 CTTN TENT5A ANKRD10 MBOAT1 SLX4IP YWHAE NUP155 LUC7L PRXL2C DHX8 MYC RAP1GDS1 STX2 SULT2A1 CAPZA1 AKIRIN1 ARSB CRYBG3 ZBTB7A EML4 COQ3 LYZ DDAH1 TDP1 EIF4E ZNF791 DEDD LRPPRC BRWD1 SMAD2 ABI2 FOXN3 SAR1A TBC1D24 BOP1 PPP1R15B PRR11 SNAP23 CDC42EP4 ITCH SLC16A1 CCDC85C YIPF4 PIAS1 FNIP1 GPATCH4 EDEM3 ETV3 EIF4EBP2 WDR73 GAN TMEM248 PSMD11 ETV4 DDX52 ZC3HAV1 THAP5 TOR1AIP2 PTPN14 REEP3 RAD52 ZNF426 SLC60A2 PANK2 ATMIN CSNK2A2 MGA NUDT4 UBE2W RBM47 CBX6 PSMG3 PPIA PROSER3 YTHDF1 TMEM120B PLK1 MYBBP1A PAK1IP1 RMND5A CYRIA EYA3 SEL1L SYNC TENT5C ERO1A SETD2 CDS2 PFKFB2 DCAF16 GDPGP1 DNMT3A WDR77 SETD1B EBP POU3F2 AEN SLC13A5 OGT ZNF121 NUCKS1 SLC12A2 SNN FEM1B PWWP3A HIPK1 GPSM2 NHSL1 UBXN6 PARP14 TMEM144 SLC39A11 ELK4 EIF4B GJA1 LYRM7 TMEM209 R3HDM2 RBM28 TIAL1 CAMK2D C18orf54 LRIG1 ABCA1 MYH4 POLR3A TPP2 MRFAP1 SKP2 THRAP3 SLC35F5 TCF4 ATG12 POGLUT1 STT3A HIF1A PDCL3 NHEJ1 HOXA3 CNOT7 EIF5B LARP4B PTCD3 SKA1 INTU CCDC43 IRF2BP2 HIPK3 HSPA4 LONP2 ZFX VCPIP1 MEIS1 CHORDC1 DNAJA2 ARID5B FKBP9 GRB2 NT5DC3 RAB3B PSMD5 C2orf68 PGAM5 LGI2 IGFBPL1 CAPN12 C1orf174 TLE3 PPM1A RCC2 PGGT1B ZNF714 CCDC66 PDCD4 VARS1 S1PR2 ZNF678 PPP6R3 GNG4 ARF6 FOXRED2 PRRC2C DDX21 TMEM192 RBBP5 MBNL1 CRIM1 SLC35F6 MDM2 SOX9 TMEM170A FOXP1 FEM1A NUP43 AP1G1 NOLC1 RFWD3 PSMD12 TIPE1 ZNF562 STRN3 DCUN1D1 BIRC5 DCLRE1C SLK AGO2 SRPRB COQ10B RFLNB UGDH ETNK1 NKX3-1 HNRNPA0 ZNF429 FAM76A MLXIP HP NDOR1 PFAS CFAP251 SLC25A37 GLG1 HELLS GTF2A1 ZNF101 PCMTD2 CASTOR2 ME2 UBA6 INO80C PRKD3 TASOR AGO1 NOL4L MYO5C GAL MEIOC CPSF2 TRIM35 ZNF141 GLIPR2 RIOX2 ASAP2 DIAPH3 CARNMT1 BRD8 STK4 NUDT3 ABCB7 NECAB1 BMP8A CBFB SOCS1 VPS13A HERPUD2 NFKBIZ ATL3 CYP20A1 TCF7L2 GAS2 EME2 MIDEAS LARP1 SGPL1 PAFAH1B2 GBA2 DMWD PHACTR4 SF3B3 TENM1 TMEM33 UGCG BEND3 ADAM17 ZDHHC2 RRP12 KPNA4 IGF2BP1 CLDN11 FOXP2 EIF2S1 PTBP2 BAG4 MMD OXER1 BRD1 ADAM9 PRRG4 SEH1L PNPO RBM26 HAUS5 COIL URB2 SMURF2 STARD7 TNPO1 ZNF652 CYB5R5 EXOSC6 PPM1H SPTBN1 SKIL EGR1 PRELID3B ZNF362 ARID1B ELL2 BRMS1 AP1S2 GIGYF1 RPL9 SENP5 GXYLT2 GTF2E1 MID1IP1 MAPK1IP1L CACUL1 AGFG1 MSI2 UGGT1 ZNRF3 TLK1 BTBD9 STRIP2 PTP4A1 NAA15 ESCO1 INTS2 CDC42 FAM171B ATF5 TSC22D2 EFNA2 KICS2 CWF19L1 TNRC6C ZNF765 RAD54L2 ROGDI ZBTB33 ZNF703 HNRNPH1 TBL1XR1 PLCE1 CLSPN TRIM13 ANP32E SENP2 HS3ST3B1 POLR1B NAA30 COCH TOB1 HNRNPU FOXK2 LETM1 NFATC2IP SLC38A2 MAT2B AGMAT SRGAP2C MRI1 EAF1 SKIDA1 PER2 TSC1 SLC39A10 TTLL5 TMEM263 FOXM1 TRIM59 IL15 SEC22B PAQR9 GATAD2A PKP4 EIF2S3 SPRING1 PRKD1 DNAJC3 GNL3L ZC3H4 NOSTRIN GNAI3 CEP104 IAH1 ZYG11B DCBLD2 SSTR2 PIP4K2A NCOA3 DIS3L DLX6 AASS EPB41L5 DIAPH1 SPC24 NONO CDV3 SET B3GALT1 PPP3CA WDR55 MOB1B LIG3 VHL MARCKS LYG2 OGFOD1 ING3 FANCD2 KPNA6 ZBTB14 PPP2R5C PDGFA MTPAP TIMP3
Column: 18_2024_5361_MOESM2_ESM.xlsx-Table_S3-Unnamed_1

Genes (43): PDE3B MTFP1 PLOD2 LDHA SMAD3 PCSK6 FAM162A GYS1 GBE1 CD59 ESS2 ERO1A NDRG1 FARP1 NRCAM STBD1 SLC16A3 COL5A2 RNF170 SERPIND1 ANK3 TPRKB CPT1A DPCD TF AK4 IREB2 P4HA1 PGK1 P4HA2 ARG1 NEDD4L ALDOC BNIP3 EGLN1 ZNF512 PGM1 NOMO1 KRT16 LAD1 VTN SLC2A1 LAS1L
Column: 18_2024_5361_MOESM2_ESM.xlsx-Table_S5-Unnamed_1

Genes (84): GNL2 MRPL13 CD302 OAT ARAP1 COA7 RAB31 MRPS18A ZNF593 NOP9 MAK16 CHCHD4 ELP2 MRPS21 GYG1 MRPS35 MRPL48 AARS2 NDUFS4 SDHB RB1 LRWD1 LTV1 MRPS11 PAH NDUFS1 MTHFD2 NDUFA5 FTL MINPP1 POLD1 MRPS22 ALG3 SDHC TAX1BP1 GATB NDUFA9 ISCA1 NDUFS7 ZNF598 FECH NDUFA7 YBX3 MRPS25 NDUFS6 NDUFS8 CDK5RAP1 LSM5 ERGIC2 GNL3L NDUFV2 ALDH6A1 RAB3B MRPL40 COASY MYH1 PUM2 MRPS26 AFG2A MRPS34 MRPS18B NDUFAF3 ARRB1 FTO H2AC20 EFHD1 NDUFV1 NDUFA12 FRK GCSH SDHA OGT AGFG2 ELP1 BCAT2 NDUFB6 MRPS27 GLRX5 OSGEPL1 NUDT16 SDHD NDUFS2 BRAT1 GLUL
Column: 18_2024_5361_MOESM2_ESM.xlsx-Table_S6-Unnamed_1

Paper: PMC11335246
